Source: Rummagene, which extracts columns of genes from supplementary tables. Genes are given as human symbols even where the study used another organism, and not in the table's order.

Genes (5): TNFRSF13B, TNFRSF17, TNFSF13B, TNFSF13, TNFRSF13C
Column: 41598_2025_Article_86228.nxml-Table_1-Symbol

Paper: PMC11730293
